Paper: PMC6459000 (part 1 of 2)
Source: Rummagene, which extracts columns of genes from supplementary tables. Genes are given as human symbols even where the study used another organism, and not in the table's order.

Column: mmc7.xlsx-Heatmap_data_-_Fig_5A-Table_S6_Heatmap_data_and_GO_term_enrichments_related_to_Figure_5
Caption: similar to each other than they are to the effects of monorden (Figure 5A; **Table S6**)  Table S6. Heatmap Data and GO Term Enrichments, Related to Figure 5
Genes (1892): AAGAB, AARSD1, ABCA3, ABCA5, ABCA7, ABCB6, ABCC4, ABCC5, ABCD1, ABCG1, ABHD17B, ABHD2, ABHD3, ABHD4, ABI3BP, ABL2, ABLIM3, ACAD10, ACADSB, ACBD4, ACD, ACE, ACSF2, ACTA2, ACTC1, ACTR1B, ACVR1, ADAM15, ADAMTS13, ADAMTSL4, ADARB1, ADCY7, ADGRA2, ADGRB2, ADGRE2, ADGRE5, ADGRG6, ADHFE1, ADM, ADORA2B, ADRA2C, ADRB1, AFAP1, AGGF1, AGO4, AGPAT4, AGT, AHCTF1, AHNAK2, AHSA1, AIM2, AK6, AKAP12, AKAP7, AKIRIN1, AKR1B1, AKR1C1, AKR1C2, AKR1C3, ALDH1A3, ALDH1B1, ALDH2, ALOX12, ALOX15B, ALPK1, ALPL, AMD1, AMFR, AMH, AMOTL2, AMT, ANKMY1, ANKMY2, ANKRA2, ANKRD10, ANKRD2, ANKRD36, ANKRD36B, ANKRD36C, ANO2, ANXA1, AOPEP, AOX1, AP1S2, APBB2, APBB3, APOBEC3B, APOC1, APOD, APOL6, APOLD1, APPL2, ARC, AREL1, ARHGAP11A, ARHGAP29, ARHGAP4, ARHGAP45, ARHGAP5, ARHGDIB, ARHGEF1, ARHGEF17, ARHGEF28, ARID3A, ARID3B, ARL17A, ARL17B, ARL4A, ARL4C, ARMCX1, ARMCX4, ARNT, ARPC5L, ARPIN, ARRB1, ASAP1, ASB1, ASNS, ASPHD1, ASPN, ASXL1, ATAD2B, ATAD3A, ATAD5, ATAT1, ATF2, ATF7IP, ATF7IP2, ATG10, ATG13, ATG14, ATG16L1, ATG4A, ATP11B, ATP13A3, ATP1A3, ATP2B4, ATP2C1, ATP6V0A2, ATP8B1, ATXN1, ATXN3, AUH, AUNIP, AVPI1, AZI2, AZIN1, B3GALT4, B3GNT2, B4GALNT1, B4GALT2, B4GALT5, B4GAT1, B9D2, BACH1, BAG2, BAG3, BAG4, BAK1, BAP1, BAZ2B, BBC3, BBOF1, BBS1, BBS4, BBS7, BCAM, BCAP29, BCL11B, BCL2A1, BCL2L11, BCL6, BCL9, BCORL1, BDH2, BEX4, BFSP1, BGLAP, BHLHE41, BICDL1, BICRA, BICRAL, BIN1, BIRC3, BLM, BLNK, BLTP1, BLTP3B, BMP4, BNIP3L, BOLA1, BORCS8, BRAF, BRF2, BRIX1, BRMS1, BRSK2, BRWD1, BSDC1, BST2, BTG1, BTG3, BTN2A1, BYSL, C10orf95, C14orf93, C1QTNF1, C1QTNF3, C1orf159, C1orf54, C21orf91, C2orf68, C3orf18, C5AR1, C5AR2, C6orf47, C7, CA11, CA4, CABYR, CACFD1, CACNA1H, CACNA2D1, CACNA2D2, CACYBP, CADM4, CALCOCO1, CALCOCO2, CALHM2, CAMK2G, CAMK2N1, CAP2, CAPN15, CAPN5, CARD9, CARF, CASD1, CASP3, CASP7, CATSPER2, CBL, CBX4, CBX7, CBX8, CCDC186, CCDC28A, CCDC69, CCDC85C, CCDC86, CCDC88A, CCDC93, CCL21, CCN2, CCNG2, CCNJL, CCNK, CCNO, CCNT1, CCP110, CCR5, CCS, CCT6B, CD160, CD247, CD300C, CD4, CD48, CD52, CD69, CD79B, CD82, CD83, CD8A, CDADC1, CDC25A, CDC42EP2, CDK12, CDK18, CDK19, CDK20, CDK5, CDK5RAP3, CDK7, CDKAL1, CDKN1C, CDKN2D, CDON, CEACAM4, CEBPA, CEBPG, CELSR3, CEND1, CENPC, CENPE, CENPQ, CEP135, CEP43, CEP72, CFAP44, CFAP45, CFAP69, CFD, CFHR1, CGREF1, CHAC1, CHD9, CHKB, CHMP1B, CHORDC1, CHRNA5, CHST10, CHST2, CIBAR1, CINP, CIRBP, CIRSR, CIT, CITED2, CKAP4, CLASP1, CLBA1, CLCF1, CLCN3, CLDN15, CLDN4, CLDND1, CLEC10A, CLEC4E, CLIC2, CLIC3, CLIP1, CLIP2, CLK1, CLK2, CLK4, CNKSR1, CNKSR2, CNNM1, CNNM2, CNNM3, CNPPD1, CNTRL, COA7, COL4A5, COL5A1, COL9A2, COL9A3, COLGALT2, COQ10B, COQ6, COQ8B, CORO1A, CORO2A, COX10, COX16, COX6A2, CPEB1, CPEB3, CPM, CPNE7, CPOX, CPPED1, CPT2, CPTP, CRBN, CRELD1, CREM, CRIPT, CRISPLD2, CRLF1, CRMP1, CRY2, CRYBG3, CRYL1, CRYZ, CSAD, CSF1R, CSGALNACT1, CSRP2, CST6, CSTF3, CTC1, CTDP1, CTH, CTNNBIP1, CTPS1, CTSF, CTSZ, CUL2, CUL5, CUL7, CUL9, CWF19L1, CXXC4, CYB5R1, CYP1B1, CYP20A1, CYP2E1, CYP2J2, CYP2R1, CYP7B1, CYTH1, CYTH2, CYTH4, DAGLA, DBF4B, DBNDD2, DBT, DCAF11, DCAF16, DCAF4, DCUN1D2, DDA1, DDB2, DDIT3, DDIT4, DDX31, DDX39A, DDX43, DEAF1, DEF6, DELE1, DENND2B, DENND4C, DEPDC5, DEPP1, DEPTOR, DET1, DFFB, DGAT1, DGKH, DHX34, DHX35, DHX40, DIDO1, DIO2, DIP2C, DIPK1A, DISC1, DIXDC1, DLK2, DMTF1, DMTN, DNAAF11, DNAAF2, DNAI4, DNAI7, DNAJA1, DNAJA4, DNAJB1, DNAJB14, DNAJB2, DNAJB4, DNAJB5, DNAJB6, DNAL4, DNASE1L3, DNMBP, DNMT3A, DOC2B, DOHH, DOK1, DOK2, DOK3, DOK4, DOK5, DOLK, DOLPP1, DRC4, DRC9, DTX4, DUSP2, DUSP22, DUSP3, DUSP4, DYNC2H1, DZIP3, E2F3, E2F6, EAF2, EAPP, EBLN2, ECHDC2, ECM2, EDEM1, EDN1, EFR3B, EGR1, EGR3, EIF2S2, EIF4EBP3, EIF5, ELAVL1, ELP3, EMC7, EMID1, EMSY, ENC1, ENGASE, ENO2, ENOX1, ENTPD5, ENTPD7, ENTREP1, EPB41L4B, EPB41L5, EPHA4, EPHB6, EPHX2, EPHX3, ERCC2, ERCC5, ERCC6, ERMAP, ERMP1, ESRRA, ETAA1, ETV4, ETV6, EXD3, EXO5, EXOC5, EXOSC4, EXTL3, EYA3, EZH1, F13A1, F3, FAABTP, FAAH, FAAP24, FABP5, FADS1, FAM110B, FAM114A2, FAM120C, FAM13B, FAM149A, FAM149B1, FAM171A1, FAM174B, FAM193B, FAM234B, FAN1, FANCE, FARSA, FASTKD4, FBXL15, FBXL2, FBXL4, FBXO16, FBXO2, FBXO46, FBXW7, FCGR2B, FCGR3A, FCHSD2, FCMR, FEM1C, FER, FERMT1, FEZ1, FGD6, FGFR3, FGFR4, FHIT, FJX1, FKBP14, FKBP2, FKBP4, FKBP8, FLRT3, FOS, FOSL1, FOXL1, FOXO1, FRAT1, FRK, FSTL3, FUS, FUT1, FUZ, FXR1, FYCO1, FYN, FZD1, FZD2, FZD6, FZD7, GAB1, GAB2, GABARAPL1, GABRR2, GADD45A, GADD45B, GALE, GALK1, GAMT, GAREM1, GARRE1, GATA6, GBF1, GCC2, GCFC2, GCLC, GCLM, GCNT1, GCNT2, GDI1, GDPD3, GEM, GEMIN4, GEMIN8, GFI1, GINS1, GJA1, GLB1L, GLS, GLS2, GLUD2, GMEB1, GMPR, GNA13, GNB1L, GNB2, GNE, GNG7, GNL1, GOLGA6L4, GOLGA8B, GOLGA8N, GOLPH3L, GPALPP1, GPATCH2L, GPC1, GPC3, GPD2, GPER1, GPR153, GPR3, GPRASP1, GPRASP3, GPRC5A, GPRC5B, GPRC5D, GPX2, GPX3, GRAMD1C, GRAMD4, GRB10, GRB7, GREB1, GREB1L, GREM2, GRN, GRWD1, GSDMB, GSK3A, GSTM1, GSTM2, GTF2A1, GTF2H2, GTF2H2C, GTF3C3, GTF3C5, GTPBP3, GUCY1A2, H1-10, H1-2, H2AC11, H2AC25, H2AC6, H2BC12, H2BC21, H2BC4, H2BC5, H3C4, H4C8, H6PD, HAAO, HABP4, HAGH, HAMP, HAPSTR1, HAS1, HAUS7, HBP1, HDAC11, HDAC4, HDAC5, HDAC7, HDC, HECA, HELZ, HERC3, HERC5, HERC6, HHEX, HIBCH, HIF1AN, HIKESHI, HIPK2, HIVEP2, HIVEP3, HLA-DPA1, HLA-DRB1, HLA-DRB5, HLCS, HMG20A, HMGB2, HMGCL, HMGN5, HMMR, HMOX1, HOOK1, HOXA4, HOXA5, HOXB2, HPS4, HPS6, HRAS, HROB, HS1BP3, HSD17B11, HSD17B14, HSD17B7, HSF2BP, HSF4, HSP90AB1, HSPA12A, HSPA1B, HSPA1L, HSPA2, HSPA4L, HSPA6, HSPB6, HSPBAP1, HSPE1, HSPH1, HYI, ID1, IER2, IER3, IER5, IFI27, IFI6, IFIT1, IFIT5, IFNAR1, IFNAR2, IFRD1, IFT140, IFT27, IFT70A, IFT81, IGFBP3, IL12RB1, IL15RA, IL17RA, IL17RB, IL17RC, IL18, IL1RAP, IL23A, IL2RB, IL2RG, IL4R, IL6R, IMPA1, IMPACT, INCENP, ING4, INHBA, INKA2, INO80D, INPP5J, INTS3, IPO13, IPO8, IPPK, IQCC, IQCE, IQSEC2, IRAK4, IREB2, IRF2, IRF2BP1, IRF6, IRF7, IRS2, ISG20, ITFG2, ITGA10, ITGA5, ITGA8, ITM2C, ITPKB, ITPR1, ITSN1, JAG1, JAG2, JAK2, JMJD6, JMJD7, KANK1, KANSL1L, KANSL3, KATNB1, KATNBL1, KATNIP, KCNA5, KCNAB1, KCND1, KCNIP2, KCNN2, KCNN4, KCTD17, KCTD20, KDM3A, KDM4C, KDM5C, KDM7A, KDM8, KDSR, KHNYN, KIAA0232, KIF11, KIF13A, KIF13B, KIF15, KIF18A, KIF1A, KIF1B, KIF1C, KIF20B, KIF22, KIF3A, KIFAP3, KITLG, KLF10, KLF11, KLF13, KLF2, KLF5, KLF7, KLHDC2, KLHL21, KLHL22, KLHL24, KLHL25, KLHL26, KLRG1, KRT13, KRT15, KRT17, L2HGDH, LACTB2, LAD1, LAMB2, LAMB3, LARP4, LARP6, LARS1, LCP1, LDLRAD4, LETMD1, LGALS4, LGALS9, LGALSL, LIG1, LILRA6, LIMD1, LIN7A, LIN7C, LINS1, LLGL1, LMAN2L, LMCD1, LMF2, LMO2, LMO7, LMTK1, LMTK2, LONRF3, LPXN, LRCH1, LRCH3, LRFN4, LRIF1, LRIG1, LRP4, LRP5, LRRC14, LRRC17, LRRC37A, LRRC37A2, LRRC37A3, LRRC49, LRRFIP2, LSM14B, LSM2, LTBP2, LY6G5C, LY6G6C, LYRM9, LZTFL1, LZTR1, MACO1, MAFB, MAFF, MAFG, MAK16, MAL, MANBA, MANEA, MAOB, MAP1B, MAP3K1, MAP3K14, MAP3K2, MAP3K6, MAP3K8, MAP4K3, MAP6D1, MAPK10, MAPK12, MAPKBP1, MAPRE3, MARCHF7, MARCHF8, MARF1, MAST4, MB, MBNL2, MBNL3, MBOAT2, MCC, MCOLN1, MCOLN3, MDM2, ME1, MED1, MED22, MED23, MED25, MED28, MED9, METRN, METTL1, METTL16, METTL25B, METTL5, METTL8, MFAP3, MFAP3L, MFSD12, MGAT4A, MIA3, MICAL1, MICAL3, MID1, MINDY1, MINPP1, MKNK2, MLX, MMD, MMP15, MMP2, MMP9, MN1, MNDA, MNT, MOCOS, MOK, MORC3, MORC4, MORN1, MOSPD3, MPDZ, MPI, MPPE1, MPST, MPZ, MRNIP, MRPL18, MRPL44, MRPS12, MRTFB, MRTO4, MSRB1, MST1, MST1R, MSX1, MSX2, MTA2, MTCL1, MTG1, MTHFR, MTM1, MTMR9, MTOR, MXD3, MXD4, MXI1, MYC, MYD88, MYH9, MYL5, MYLK, MYO15A, MYO1D, MYO1E, MYO1F, MYOC, N4BP2L1, N4BP2L2, NALF1, NAP1L2, NAV2, NBEA, NBEAL2, NBR1, NCAPH2, NCBP3, NCDN, NCS1, NCSTN, NDE1, NDOR1, NDRG1, NDRG4, NDUFB7, NECTIN3, NEDD9, NEK9, NELL2, NEMF, NES, NFAT5, NFE2L3, NFKBIL1, NHEJ1, NINJ2, NINL, NIPAL2, NIPAL3, NLE1, NLK, NLRX1, NME5, NOC3L, NOD1, NOD2, NOP16, NOP2, NPIPB15, NPIPB6, NPTXR, NR2C2, NR2F1, NR2F6, NR3C1, NR4A2, NRDE2, NRN1, NRSN2, NUDT13, NUDT2, NUDT4, NUDT4B, NUDT6, NUMA1, NUP153, NUP58, NXN, NXPE3, NXT1, OAS2, OASL, OPA1, OPA3, OPLAH, ORAI3, OSBPL10, OSBPL11, OSBPL1A, OSGEPL1, OSGIN1, OTUB2, OVGP1, OXTR, P2RY1, P2RY2, P2RY6, P3H1, P4HA1, P4HA2, PA2G4, PACC1, PACS1, PACSIN2, PAFAH1B2, PAIP2B, PALM, PALS2, PAOX, PAPOLA, PAQR4, PAQR6, PARP3, PATJ, PBLD, PBXIP1, PCBP4, PCCA, PCDH12, PCDHB13, PCDHB8, PCK1, PCMTD2, PCYOX1L, PDCD4, PDE6C, PDE9A, PDGFRL, PDHX, PDK2, PDK4, PDSS2, PDZD8, PDZRN3, PENK, PEPD, PEX14, PEX19, PFDN2, PFKFB3, PGAP4, PGGT1B, PGM1, PGPEP1, PGR, PHAF1, PHF10, PHF14, PHGDH, PHKG2, PHLDA2, PHLPP1, PIGH, PIGQ, PIGV, PIGZ, PIK3CA, PIK3R5, PIKFYVE, PILRB, PIM1, PIM2, PITPNM1, PITPNM3, PKN1, PLAA, PLAAT4, PLCD1, PLD2, PLEKHA2, PLEKHA6, PLEKHA8, PLEKHB1, PLEKHF1, PLEKHM2, PLEKHO2, PLGLB1, PLGLB2, PLIN2, PLK3, PLOD1, PLSCR4, PLXNA2, PLXNA3, PLXNC1, PMAIP1, PMM2, PMP22, PNISR, PNKP, PNO1, PNP, PNRC1, PODNL1, PODXL2, POLDIP2, POLE2, POLH, POLI, POLL, POLM, POLR1F, POLR2F, POLR3F, POMT2, PON3, POPDC3, PPFIA3, PPFIBP2, PPID, PPIF, PPIP5K1, PPIP5K2, PPM1F, PPM1H, PPME1, PPOX, PPP1R10, PPP1R12B, PPP1R13L, PPP2R3B, PPP2R5B, PPP6R2, PPT2, PRDX2, PRELID3A, PRICKLE3, PRKACB, PRKAG2, PRKCD, PRKCE, PRKD2, PRKD3, PRMT2, PRPH, PRR14L, PRR3, PRRX2, PSAT1, PSMD10, PSME3, PSORS1C1, PSPH, PTGES, PTGIR, PTK2B, PTMS, PTPN13, PTPRE, PTPRS, PTPRU, PTX3, PUM1, PUM3, PUS1, PWWP3A, PXDC1, QPCT, QTMAN, RAB17, RAB21, RAB30, RAB33A, RAB33B, RAB36, RAB3A, RAB3D, RAB3GAP1, RAB3IL1, RAB40B, RABGGTB, RAD52, RAD54L2, RAI14, RAI2, RALGAPA1, RALGDS, RALGPS1, RALGPS2, RAMP1, RAP2A, RAPGEF2, RARA, RASA4B, RASAL2, RASIP1, RB1CC1, RBBP5, RBL2, RBM23, RBM4B, RBM5, RCAN3, RCBTB1, RCBTB2, RCOR3, REEP1, RELB, REM1, REPS2, REST, RETREG3, RFK, RFNG, RFX7, RFXANK, RGL1, RGS10, RGS19, RGS2, RGS3, RHOBTB2, RHOT1, RIGI, RIN2, RIPK1, RIT1, RLF, RNASEL, RNASET2, RND1, RNF123, RNF126, RNF141, RNF170, RNF19A, RNF2, RNF208, RNF24, RNF25, RNF38, RNF44, RNF7, RNMT, ROBO3, ROCK2, RP2, RPAIN, RPH3AL, RPRM, RPS6KA4, RPS6KA5, RPS6KC1, RPUSD2, RRAGB, RRN3, RRP1, RRP12, RRP15, RRP1B, RRP9, RSBN1, RSRC2, RSRP1, RTN2, RUNDC3A, RUNDC3B, RUSC2, RUSF1, RYR1, S100A2, S100A3, S100A8, S100A9, SAFB, SAMD4A, SAMD9, SAMSN1, SAT1, SAV1, SAYSD1, SBF2, SCAMP4, SCAND1, SCAP, SCG2, SCHIP1, SCML2, SCN1B, SCPEP1, SCUBE2, SCYL2, SDC3, SDS, SEC22A, SEC24B, SELENOP, SEMA3G, SEMA4A, SEMA4C, SEMA4D, SEPTIN10, SERGEF, SERINC1, SERPINF1, SERPINH1, SERPINI1, SERTAD3, SESN1, SETD1A, SETMAR, SFI1, SFN, SFRP5, SFTPD, SGCE, SGK1, SGK2, SGMS1, SGPP1, SGSH, SGSM3, SH2B3, SH3BGR, SH3BP5, SHC1, SHMT1, SIDT1, SIDT2, SIGMAR1, SIK1, SIPA1, SIPA1L3, SIRPB1, SIRT2, SIRT3, SIVA1, SKI, SLBP, SLC12A7, SLC16A3, SLC16A4, SLC16A6, SLC1A2, SLC20A2, SLC22A17, SLC25A21, SLC25A28, SLC26A2, SLC29A1, SLC29A3, SLC2A10, SLC2A11, SLC2A6, SLC2A8, SLC30A1, SLC35A5, SLC35C1, SLC35D2, SLC35E2B, SLC35F5, SLC37A1, SLC38A10, SLC38A12, SLC38A2, SLC38A6, SLC39A14, SLC3A2, SLC41A3, SLC43A1, SLC46A3, SLC4A3, SLC5A6, SLC68A1, SLC6A8, SLC7A11, SLC7A2, SLC7A5, SLC7A9, SLC8B1, SLC9A1, SLC9A3, SLC9A5, SLC9A8, SLC9B2, SLCO2A1, SLCO4A1, SLIT2, SLN, SLPI, SMAD3, SMAD5, SMAD7, SMARCA2, SMARCD3, SMCO4, SMG1, SMG6, SMPDL3A, SMYD5, SNAI2, SNAP23, SNAPC2, SNAPC3, SNCAIP, SNCG, SNTA1, SNX10, SNX13, SNX16, SNX3, SORBS3, SOS2, SOWAHC, SOX12, SOX18, SOX9, SP1, SPAG1, SPAG7, SPARCL1, SPART, SPATA1, SPATS2, SPDEF, SPHK1, SPHK2, SPINK5, SPOCK2, SPON2, SPR, SPRED2, SPRY1, SPRYD7, SPSB1, SPSB3, SPTBN4, SPTLC3, SQOR, SRA1, SRCAP, SRRD, SRSF7, SSPN, SSR3, ST3GAL1, ST3GAL5, ST6GALNAC2, ST6GALNAC4, ST7, STAM, STAR, STARD5, STARD8, STAT5A, STEEP1, STIM1, STIP1, STK16, STK17A, STK17B, STK38L, STN1, STOML1, STON1, STRN3, STX1A, SUGP1, SULT2B1, SURF1, SURF2, SUSD4, SYBU, SYF2, SYMPK, SYNC, SYNDIG1, SYNM, SYNPO, SYNPO2, SYT1, SYT17, SYTL2, TAB1, TACC1, TAF1B, TAF1C, TAF4B, TAF7, TAFAZZIN, TAGLN, TANC2, TAOK1, TAOK3, TAP1, TBC1D15, TBC1D17, TBC1D19, TBC1D8, TBK1, TBX1, TBX19, TBX3, TCEAL2, TCF12, TCF7L1, TCF7L2, TCP11L1, TCTA, TCTN2, TEAD1, TECPR2, TEDC2, TENM3, TENT5C, TES, TESC, TESMIN, TET3, TEX261, TFEC, TFRC, TGFBI, TGIF1, THAP1, THBS3, THEM6, THNSL1, THSD1, TIAL1, TICAM1, TIMP3, TIPRL, TJAP1, TLCD3A, TLE3, TLN2, TM6SF1, TMC7, TMCO6, TMEM121, TMEM131, TMEM187, TMEM209, TMEM214, TMEM231, TMEM242, TMEM38B, TMEM51, TMEM59L, TMEM97, TMLHE, TMT1A, TMUB2, TNFAIP1, TNFAIP8, TNFRSF12A, TNFRSF14, TNFRSF8, TNFSF9, TNK1, TNKS, TNRC6B, TNS2, TNS3, TOE1, TOMM40, TOP6BL, TOR4A, TP73, TPD52L2, TPST1, TPST2, TRA2A, TRABD, TRAF3, TRAPPC14, TRAPPC6A, TRDMT1, TRIM16, TRIM2, TRIM25, TRIM36, TRIM56, TRMT11, TRMT13, TRMT2A, TRMT61A, TRMT9B, TRMU, TROAP, TRPC4AP, TRPM4, TRPV6, TSC22D1, TSEN2, TSGA10, TSPAN2, TSPYL1, TSPYL2, TSPYL4, TSSC4, TTC1, TTC23, TTC27, TTC28, TTC31, TTC9, TTF2, TTLL1, TTLL7, TUBA4A, TUFT1, TULP4, TWNK, TXNL1, TXNRD1, UAP1L1, UBE2B, UBE2D1, UBE2H, UBE2M, UBE2O, UBE2W, UBL4A, UBR4, UBTD1, UBXN4, UBXN6, UCHL1, UCN, ULK1, UNC119, UNC93B1, UNKL, UPP1, USB1, USP16, USP18, USP2, USP20, USP47, USP5, USP6NL, UTP18, UTP20, UTP6, VAMP1, VAMP5, VASH1, VASH2, VASP, VCPIP1, VDR, VEZT, VIM, VIPAS39, VIPR1, VLDLR, VPS33A, VPS39, VPS50, VPS53, VPS9D1, VRK3, VWA1, WBP2, WDR11, WDR19, WDR25, WDR4, WDR62, WDR7, WDR74, WDR76, WDR82, WEE1, WIPI1, WLS, WSB1, WWC3, WWP2, XAB2, XKR8, XPC, XPNPEP3, XRCC2, XRCC3, XYLT2, YARS1, YEATS4, YIPF1, YIPF4, YJU2B, YPEL1, YPEL5, YRDC, ZBED8, ZBTB10, ZBTB22, ZBTB25, ZBTB33, ZBTB48, ZC2HC1A, ZC3H11A, ZC3H11B, ZC3H11C, ZC3H13, ZCCHC10, ZCCHC2, ZCCHC24, ZCWPW1, ZDHHC13, ZEB1, ZFAND5, ZFHX3, ZFHX4, ZFP30, ZFP36L2, ZFTRAF1, ZFYVE26, ZHX3, ZKSCAN1, ZKSCAN3, ZMYM1, ZMYM6, ZNF10, ZNF112, ZNF134, ZNF135, ZNF14, ZNF16, ZNF165, ZNF174, ZNF189, ZNF205, ZNF211, ZNF214, ZNF219, ZNF222, ZNF223, ZNF226, ZNF227, ZNF23, ZNF235, ZNF236, ZNF250, ZNF253, ZNF268, ZNF273, ZNF276, ZNF277, ZNF304, ZNF324B, ZNF329, ZNF334, ZNF335, ZNF33B, ZNF34, ZNF35, ZNF350, ZNF37A, ZNF391, ZNF415, ZNF419, ZNF423, ZNF428, ZNF442, ZNF444, ZNF45, ZNF451, ZNF471, ZNF473, ZNF480, ZNF493, ZNF506, ZNF516, ZNF532, ZNF551, ZNF552, ZNF571, ZNF585B, ZNF586, ZNF593, ZNF606, ZNF682, ZNF696, ZNF701, ZNF710, ZNF749, ZNF75D, ZNF76, ZNF780A, ZNF787, ZNF79, ZNF83, ZNF84, ZNF862, ZSCAN16, ZSCAN26, ZW10, ZWILCH, ZXDA, ZXDC, ZYX

Column: mmc7.xlsx-Heatmap_data_-_Fig_5C-Table_S6_Heatmap_data_and_GO_term_enrichments_related_to_Figure_5
Caption: similar to each other than they are to the effects of monorden (Figure 5A; **Table S6**)  Table S6. Heatmap Data and GO Term Enrichments, Related to Figure 5
Genes (1706): A2M, A4GALT, AAMDC, AAR2, ABCC3, ABHD3, ABHD4, ABHD6, ABL1, ABT1, ABTB2, ACAP2, ACBD3, ACOT8, ACOT9, ACSF2, ACTL6A, ADAMTS1, ADAMTS2, ADAMTSL4, ADCY7, ADD3, ADGRA3, ADGRB2, ADHFE1, ADM, ADNP, ADNP2, ADO, ADRB2, AEN, AFF4, AGAP4, AGAP5, AGAP6, AGAP9, AGO2, AGPAT5, AGTPBP1, AHCTF1, AHNAK2, AHR, AHSA1, AK6, AKAP12, AKAP8, AKIRIN1, AKR1C1, AKR1C2, AKR1C3, AKR7A3, AKT1, ALAS1, ALDH2, ALDOC, ALG6, ALKBH1, ALS2CL, ALX3, AMD1, AMOTL2, ANAPC2, ANGPTL4, ANKMY2, ANKRD11, ANKRD17, ANKZF1, ANXA1, AOC2, AP4E1, AP5M1, AP5S1, APEX1, APEX2, APIP, APP, AQP3, ARB2A, ARC, ARCN1, AREG, ARF6, ARFGAP1, ARFGAP3, ARFGEF1, ARGLU1, ARHGAP17, ARHGAP29, ARHGAP5, ARHGEF2, ARHGEF3, ARID1A, ARID4A, ARID5B, ARL4C, ARL4D, ARMC1, ARMC7, ARMCX1, ARMCX2, ARMCX3, ASAP3, ASB13, ASGR2, ASMTL, ASNS, ASNSD1, ATAD2, ATF3, ATF7IP2, ATG10, ATG101, ATG2A, ATG4A, ATL2, ATM, ATOSB, ATP1B2, ATP6V1B2, ATP6V1H, ATP7A, ATP8B1, ATP8B2, ATXN2, ATXN2L, AURKA, AURKB, AVPI1, B4GALT3, B4GAT1, BACE1, BAG1, BAG2, BAG3, BAHD1, BAIAP2, BAIAP3, BAK1, BAMBI, BANP, BAP1, BATF3, BBOF1, BCAR3, BCL10, BCL11B, BCL2L1, BCL2L11, BCL6, BCL7B, BCL9, BET1, BEX4, BHLHE40, BHLHE41, BIN3, BIRC2, BIRC3, BLTP3B, BMAL1, BMERB1, BMP6, BMPR1B, BNIP3L, BPHL, BPTF, BRD2, BRD3, BRPF1, BST1, BTBD2, BTG1, BUB1, BYSL, C10orf88, C11orf24, C11orf68, C1QL1, C1orf174, C1orf35, C1orf54, C2CD2, C5AR1, C5orf22, C6orf47, CA5B, CACNA2D2, CALB2, CALCOCO1, CAMKK2, CAMLG, CAMTA1, CAMTA2, CANT1, CARD9, CASD1, CASP3, CASP8AP2, CASZ1, CBR3, CBX4, CBX6, CCDC186, CCDC28A, CCDC47, CCDC51, CCDC68, CCN1, CCN2, CCNA1, CCNA2, CCNB1, CCNB2, CCND1, CCNE2, CCNF, CCNG2, CCNJL, CCNK, CD177, CD3D, CD5, CD55, CD79B, CD82, CDC20, CDC23, CDC25B, CDC27, CDC34, CDC42EP3, CDC42EP4, CDC42SE1, CDC6, CDCA3, CDCA4, CDCA8, CDKL3, CDKN1A, CDKN2C, CDKN2D, CDR2L, CEACAM19, CEBPB, CEBPD, CENPE, CENPO, CENPQ, CEP112, CEP170, CEP41, CEP85, CERK, CFAP20, CFAP69, CGRRF1, CHAC1, CHAF1B, CHCHD3, CHCHD7, CHD8, CHIC2, CHKA, CHKB, CHMP1B, CHMP7, CHORDC1, CHPF, CHST11, CHSY1, CINP, CISH, CKAP2, CKLF, CKS2, CLCF1, CLCN6, CLDN1, CLDN4, CLDND1, CLEC10A, CLGN, CLINT1, CLK1, CLK2, CLK4, CLP1, CLTCL1, CNIH1, CNN1, CNOT2, CNPY3, CNTFR, COA7, COG2, COG8, COIL, CORO1A, CORT, COX16, COX6A2, CPED1, CPM, CPOX, CPSF4, CPSF7, CRBN, CREB3, CREB3L2, CRELD2, CRISPLD2, CRK, CRKL, CRLF1, CRMP1, CROT, CRTAP, CRTC3, CRY1, CRYAB, CRYBG3, CSGALNACT2, CSNK2A2, CSRP2, CSTA, CSTF2, CSTF2T, CSTF3, CTCF, CTDSP1, CTDSP2, CTH, CTIF, CTPS1, CTR9, CTSD, CTSL, CTSV, CUL1, CYB5R1, CYP1B1, CYP20A1, CYP27A1, CYP2J2, CYP46A1, CYP4B1, DAAM1, DAB2, DBNDD2, DBR1, DCAF8, DCLRE1B, DCTN5, DCUN1D1, DDIT3, DDIT4, DDX10, DDX27, DDX3X, DDX42, DDX50, DEF6, DEGS1, DELE1, DENND3, DENND4C, DERL2, DGKA, DGKD, DHRS9, DHX30, DHX38, DHX8, DIP2A, DIPK1A, DIXDC1, DKK1, DLG5, DNA2, DNAI7, DNAJA1, DNAJA2, DNAJA3, DNAJA4, DNAJB1, DNAJB2, DNAJB4, DNAJB5, DNAJB6, DNAJB9, DNAJC12, DNAJC2, DNAJC24, DNAJC3, DNMT3B, DNTTIP2, DOC2B, DOCK1, DOCK4, DOLPP1, DPF2, DPY19L1, DPYSL4, DUSP1, DUSP10, DUSP11, DUSP12, DUSP2, DUSP26, DUSP4, DUSP5, DUSP6, DUSP7, DVL1, DVL3, DYNLL1, DYRK3, E2F1, EAF2, EAPP, ECPAS, EDEM1, EDN1, EEIG1, EFHC1, EFHD1, EFL1, EFNA1, EFNB2, EFNB3, EFR3B, EGLN1, EGLN2, EGR1, EGR3, EHD1, EIF1, EIF1B, EIF2AK3, EIF4A2, EIF5A2, ELOVL4, EMC2, EMC8, EMC9, EMD, ENDOG, ENGASE, ENO2, ENTPD5, ENTPD7, EOLA1, EOLA2, EPHA2, EPHA4, EPHB3, EPOR, ERAL1, ERCC3, ESF1, ETAA1, ETS2, EVA1B, EXD3, EXOSC10, EXOSC4, EXOSC9, EXTL2, EYA3, EZH2, F2RL1, F3, FABP4, FADD, FAM111A, FAM114A1, FAM114A2, FAM117A, FAM13A, FAM193A, FAM234B, FAM53C, FAM8A1, FANCG, FARP2, FASTKD5, FBRS, FBXL12, FBXL15, FBXO2, FBXO28, FBXO3, FBXO34, FCHSD2, FEN1, FEZ1, FICD, FJX1, FKBP14, FKBP5, FLCN, FLRT3, FMOD, FNBP1L, FNBP4, FNDC3B, FOS, FOSL1, FOXC1, FOXJ2, FOXJ3, FOXK2, FOXO1, FRAS1, FRS2, FSCN1, FSTL3, FTSJ3, FUCA1, FURIN, FYN, FZD8, G0S2, GABARAPL1, GADD45A, GADD45B, GADD45G, GALNT11, GARRE1, GATAD2A, GCA, GCC2, GCDH, GCHFR, GCLC, GCLM, GDF15, GEM, GEMIN2, GEMIN6, GFPT1, GFPT2, GINS1, GIPC1, GIT1, GLCE, GLRX, GLS, GLS2, GLUL, GMCL1, GMEB2, GMNN, GMPR, GMPS, GNG7, GNL1, GNL3, GNL3L, GOLGA5, GOLGA8N, GOLPH3, GOLPH3L, GORASP2, GPALPP1, GPATCH3, GPR35, GPR75, GPRC5C, GPRC5D, GPX2, GRAMD1B, GRAMD1C, GRIP2, GRK5, GRWD1, GSDMB, GSPT2, GSTA4, GTF2B, GTF2E1, GTF2H1, GTF2H3, GTPBP2, GTPBP3, GTPBP8, GYPC, H1-0, H1-10, H1-2, H2AC11, H2AC6, H2AJ, H2AX, H2BC21, H3-3B, H3-5, H3C4, H4C8, HAMP, HARS2, HAUS2, HBA1, HBA2, HBEGF, HCCS, HCN2, HDC, HELLS, HERC1, HERC5, HERPUD1, HES1, HESX1, HEY1, HILPDA, HINFP, HIRIP3, HIVEP2, HK2, HMGB2, HMGXB3, HMGXB4, HMMR, HMOX1, HNRNPF, HPS6, HS1BP3, HSD17B11, HSD17B7, HSD17B8, HSF2BP, HSP90B1, HSPA13, HSPA1B, HSPA1L, HSPA2, HSPA4L, HSPA5, HSPA6, HSPA8, HSPB1, HSPH1, HTRA1, HYAL1, HYAL2, HYOU1, ID1, ID2, ID3, IDH3A, IER2, IER3, IER5, IFI27, IFI6, IFIT1, IFIT2, IFITM1, IFRD1, IFT140, IFT54, IKZF5, IL15RA, IL17RA, IL17RB, IL1R2, IL4R, ILKAP, IMP3, IMPDH1, INHBB, INPP5E, INPPL1, INSIG1, INSIG2, INTS13, INTS5, INTS9, IP6K2, IRF1, IRF6, IRF7, IRF9, IRS1, IRS2, ISCU, ISG15, ISG20L2, IST1, ITFG2, ITIH5, ITM2C, ITPRID2, JAG1, JCAD, JMJD1C, JMJD4, JMJD6, JOSD1, JRKL, KANSL2, KAT5, KAT6B, KBTBD2, KBTBD4, KCNE2, KCNJ2, KCNMB1, KCTD17, KCTD2, KCTD5, KDM3A, KDM5C, KDM7A, KEAP1, KHDC4, KIAA0513, KIF11, KIF13B, KIF15, KIF16B, KIF1B, KIF21B, KIF23, KIF3A, KIF3B, KIF5C, KIFAP3, KIFC1, KIFC3, KIZ, KLF10, KLF2, KLF3, KLF4, KLF6, KLHDC2, KLHDC3, KLHL21, KLHL24, KLHL25, KLHL27, KLHL35, KMT2A, KMT2D, KMT5B, KPNA2, KRCC1, KRI1, KRT14, KRT16, KRT17, LANCL2, LARP6, LBR, LCN2, LDLR, LEMD3, LETM1, LETMD1, LGMN, LGR4, LHX6, LIF, LIMA1, LIMS2, LIN37, LMAN2L, LMBR1L, LMCD1, LMNB1, LMTK1, LPAR1, LPCAT1, LPCAT3, LPIN1, LPIN2, LPXN, LRFN4, LRIF1, LRIG1, LRRC37A, LRRC37A2, LRRC37A3, LRRC41, LRRC47, LRRC49, LRRFIP2, LRRK1, LSM6, LTN1, LUC7L2, LUC7L3, LYPLA2, LYST, LZTFL1, MAD2L1BP, MAFB, MAFF, MAFG, MAGEF1, MAK, MAK16, MALL, MAN1C1, MANF, MAP1B, MAP1LC3B, MAP1S, MAP2, MAP2K3, MAP3K3, MAP3K8, MAPK12, MAPK1IP1L, MAPK3, MAPK6, MAPKAP1, MAPRE2, MARCHF7, MARF1, MARK4, MAST3, MAT2A, MAT2B, MATCAP2, MATK, MBNL2, MCL1, MCM4, MCM9, MCMBP, MCOLN1, MED17, MED24, MED31, MEF2D, MEPCE, METTL13, METTL22, METTL8, MFAP1, MFF, MGAT1, MGAT2, MICA, MICB, MICU2, MID1IP1, MIDEAS, MIEF1, MITF, MKKS, MKNK2, MKRN2, MLF1, MLPH, MLX, MLXIPL, MMD, MNAT1, MNMIP1, MNS1, MNT, MOB3B, MOB4, MOCOS, MOGS, MOK, MORC4, MOSPD1, MOSPD2, MPPED2, MRFAP1L1, MRGBP, MRM2, MRM3, MRNIP, MRPL15, MRPL16, MRPL18, MRPL22, MRPS18C, MRPS2, MRPS30, MRPS34, MRPS35, MRTFB, MSANTD2, MSL1, MSTO1, MT1F, MT1X, MT2A, MTA2, MTARC1, MTCL1, MTERF3, MTERF4, MUC1, MX1, MXI1, MXRA7, MYBL1, MYBPC3, MYC, MYO1C, MYOC, NAA40, NABP2, NACC2, NAP1L2, NAP1L3, NARS2, NASP, NAT9, NAV2, NBAS, NBEA, NBEAL2, NCAPG, NCAPH, NCOA6, NDC80, NDEL1, NDRG1, NDRG4, NDUFA3, NEDD4L, NEDD9, NEK1, NES, NET1, NEU1, NFE2L2, NFIC, NFIL3, NFKB1, NFKBIA, NFKBIE, NFRKB, NFS1, NGDN, NHERF1, NID2, NIF3L1, NIPAL2, NKAPD1, NLGN1, NLK, NME5, NME7, NMI, NMUR1, NNAT, NOC3L, NOD1, NOL11, NOP16, NOP2, NOSIP, NOTCH4, NPC1, NPDC1, NPL, NPTXR, NPY1R, NR1D1, NR3C1, NR4A1, NR4A2, NR4A3, NRAP, NRBF2, NRBP1, NRIP1, NSMAF, NT5E, NUAK2, NUCB2, NUDT2, NUDT3, NUP133, NUP153, NUP37, NUP62, NUP62CL, NUP85, NUPR1, NVL, NXF1, NXN, NXPE3, NXT1, NXT2, OAS1, OAS2, OASL, OFD1, OLFML2A, OMG, OPA3, OPTN, ORAI3, ORC6, OSBPL9, OSER1, OSGIN1, OXSM, OXSR1, P2RY2, P4HA2, PA2G4, PACS1, PACSIN1, PADI2, PAIP2B, PANK2, PANK4, PAQR4, PARG, PARP2, PBLD, PC, PCBP1, PCK2, PCNP, PCNT, PCYOX1L, PDCD10, PDCD11, PDE8B, PDF, PDHX, PDIA4, PDP1, PDXDC1, PDZD2, PEAK1, PELI1, PELO, PER1, PEX11B, PEX2, PFKFB3, PGF, PGM1, PGM3, PGPEP1, PHACTR4, PHC2, PHF2, PHF20L1, PHIP, PHLDA1, PI4K2A, PIGV, PIK3CD, PIK3R4, PIK3R5, PIM1, PIM2, PIP5K1C, PISD, PITPNB, PITPNM1, PJA1, PJA2, PKIA, PKNOX1, PLA2G2A, PLAU, PLAUR, PLCD1, PLCG1, PLCG2, PLD2, PLEKHA1, PLEKHB1, PLEKHF1, PLEKHO2, PLGRKT, PLIN2, PLK1, PLK2, PLPPR2, PLPPR4, PLS1, PLXNB3, PMAIP1, PMEL, PMEPA1, PMP22, PMPCA, PMS1, PNMA1, PNMT, PNN, PNP, PNPO, PNRC1, PNRC2, PODXL, POGK, POGZ, POLD3, POLH, POLR1C, POLR1D, POLR1E, POLR3B, POLR3E, POM121, POMT2, POP1, POP7, POPDC3, PPARG, PPAT, PPCS, PPFIA3, PPID, PPIF, PPIP5K1, PPL, PPP1CC, PPP1R13B, PPP1R15A, PPP1R8, PPP4R1, PPRC1, PRDM4, PRELID3A, PRF1, PRKAR2B, PROX1, PRPF4, PRPH, PRPSAP2, PRR4, PRRC1, PSEN1, PSMB9, PSMC6, PSMD12, PSMD5, PSPC1, PSRC1, PTCD3, PTDSS2, PTPN1, PTPN2, PTPN7, PTPRG, PTRH2, PUM1, PUM2, PURA, PWP1, PWWP3A, PYGB, QRICH1, RAB11FIP1, RAB20, RAB3A, RAB5B, RAB8B, RAB9A, RABAC1, RABGEF1, RABGGTB, RACGAP1, RAD1, RAD23B, RAD54L, RAD9A, RAE1, RAI2, RALBP1, RAMP1, RAMP3, RAP1GAP, RAPGEF6, RASA1, RASA4, RASA4B, RASGRP1, RBBP5, RBL1, RBM10, RBM14, RBM15, RBM22, RBM23, RBM25, RBM39, RBM41, RBM42, RBM4B, RBM5, RCBTB1, RCE1, RCOR1, RDH14, RECQL4, RELA, REM1, REPIN1, RETREG1, RETREG3, RFC4, RGCC, RGL1, RGP1, RGS2, RHOB, RHOF, RHOH, RHOQ, RIC8B, RIMS3, RIN2, RIOK2, RMC1, RNASE1, RNASEH2B, RNASEL, RND1, RND3, RNF103, RNF114, RNF122, RNF139, RNF216, RNF34, RNF4, RNF41, RNFT2, RNPS1, ROBO4, ROCK1, RPGRIP1L, RPP14, RPP38, RPP40, RPS6KA2, RPS6KA5, RPS6KB2, RPS6KC1, RPUSD2, RRAGA, RRAS, RRP1, RRP1B, RSRC2, RSRP1, RTCA, RTCB, RTF1, RTL10, RTN2, RUNDC3B, RWDD2A, RYBP, S100A6, S100A8, S100P, SAC3D1, SAFB2, SALL2, SAMD14, SAP130, SAP30BP, SAT1, SBF2, SCAF11, SCAF8, SCAMP3, SCML1, SCN5A, SCNN1A, SCPEP1, SCYL2, SDF2L1, SEC14L2, SEC16A, SEC22A, SEC24A, SEL1L, SELENOP, SELP, SEMA4G, SEMA6B, SEPHS2, SERF1A, SERF1B, SERGEF, SERPINB9, SERPINE1, SERPINE2, SERPINH1, SERPINI1, SERTAD2, SETD1B, SETD5, SEZ6L2, SF3A2, SF3B4, SFMBT1, SFN, SFSWAP, SGTA, SH2D2A, SH3BGR, SH3BP4, SH3TC2, SHLD2, SHOC2, SHQ1, SIK1, SIK2, SINHCAF, SIRT4, SIRT7, SKP2, SLAMF7, SLBP, SLC10A3, SLC12A7, SLC16A10, SLC16A2, SLC16A4, SLC16A6, SLC17A5, SLC17A7, SLC1A4, SLC20A1, SLC25A32, SLC25A36, SLC25A38, SLC25A44, SLC26A2, SLC29A3, SLC2A10, SLC30A1, SLC31A2, SLC33A1, SLC35E1, SLC35F5, SLC37A4, SLC38A2, SLC39A14, SLC3A2, SLC41A3, SLC61A1, SLC7A11, SLC7A9, SLC8B1, SLC9A1, SLN, SLPI, SMC6, SMG1, SMG8, SMG9, SMN1, SMN2, SMO, SMTN, SMYD5, SNAI2, SNAPC1, SNRK, SNW1, SNX16, SOAT1, SON, SOWAHC, SOX13, SOX4, SOX9, SP140L, SP3, SPACA9, SPATA2L, SPDL1, SPEN, SPRR1B, SPRY1, SPRY2, SPRY4, SPSB1, SPSB3, SPTBN5, SQLE, SREBF1, SREK1, SRRM1, SRSF3, SRSF4, SS18L2, SSBP2, SSR2, ST3GAL1, ST3GAL5, ST6GALNAC4, ST8SIA4, STAG1, STAP2, STARD5, STARD7, STBD1, STC1, STC2, STIL, STIP1, STK24, STK38, STOM, STON1, STUM, STX12, STX2, STX5, STX7, STXBP1, SUCO, SUOX, SUPV3L1, SUSD6, SWAP70, SYBU, SYNDIG1, SYNE3, SYNGR3, SYNJ2BP, SYNM, SYNPO2, SYT11, TACC3, TACO1, TAF11, TAF7, TAOK3, TARS2, TBC1D10B, TBC1D16, TBC1D2, TBC1D8, TBK1, TBPL1, TBX3, TCEAL9, TCERG1, TCF12, TCTN1, TDG, TDP2, TEF, TENT4A, TENT5C, TERF2, TES, TESK2, TEX10, TFAP2C, TFAP4, TFB2M, TFPT, TGDS, TGIF1, THAP12, THAP7, THEMIS2, THOC1, THRB, THSD1, TIMM9, TIPARP, TJAP1, TLCD3A, TLK2, TMA16, TMC7, TMCC2, TMEM109, TMEM11, TMEM115, TMEM164, TMEM168, TMEM176A, TMEM184B, TMEM185B, TMEM231, TMEM254, TMEM268, TMEM39A, TMEM45A, TMEM50A, TMEM50B, TMEM51, TMEM53, TMEM87A, TMF1, TMPO, TMSB15A, TNFAIP1, TNFAIP3, TNFRSF10B, TNFRSF10C, TNFRSF12A, TNFRSF1A, TNFRSF8, TNFSF9, TNK1, TNRC6B, TNS3, TOB1, TOE1, TOMM70, TOR4A, TPBG, TPST2, TRADD, TRAFD1, TRANK1, TRAPPC13, TRAPPC14, TRAPPC3, TRIAP1, TRIB1, TRIB3, TRIM13, TRIM2, TRIM26, TRIM27, TRIM32, TRIM36, TRIM38, TRIM52, TRIM8, TRIP6, TRMT61B, TROAP, TRPS1, TSC22D1, TSC22D3, TSGA10, TSLIG3A, TSPAN13, TSPAN5, TSPYL1, TSPYL2, TSPYL5, TTC23, TTC27, TTF2, TTI1, TTI2, TTLL12, TTLL7, TUBA4A, TUBB4A, TUFT1, TULP3, TWIST1, TYW2, U2AF1, UBC, UBE2C, UBE2G1, UBE2H, UBE2S, UBL4A, UBR5, UBTD1, UBTF, UBXN2B, UBXN8, UFM1, UGCG, ULBP2, ULK1, UMPS, UNC119, UPF2, UPP1, UQCC1, URGCP, URM1, USP1, USP2, USP20, USP47, USPL1, UTP11, UTP20, UTP3, UVRAG, VAC14, VANGL1, VASH1, VCPKMT, VEGFA, VEGFC, VEZF1, VGLL4, VLDLR, VPS37B, VPS37C, VPS4B, VPS72, VRK1, VRK3, WAC, WASF2, WBP11, WBP1L, WDR19, WDR26, WDR3, WDR37, WDR43, WDR44, WDR47, WDR6, WDR62, WDR74, WDR82, WIPF2, WIPI1, XPC, YIPF5, YJU2, YRDC, YTHDC1, YTHDF1, YTHDF2, YY1AP1, ZBED1, ZBED5, ZBTB11, ZBTB16, ZBTB35, ZC2HC1A, ZC3H12A, ZC3H3, ZC3H4, ZCCHC24, ZCCHC8, ZDHHC11, ZDHHC11B, ZDHHC18, ZFAND5, ZFC3H1, ZFP36, ZFP36L2, ZFTA, ZKSCAN3, ZMAT3, ZMIZ1, ZMYM6, ZNF10, ZNF146, ZNF148, ZNF160, ZNF165, ZNF184, ZNF197, ZNF212, ZNF217, ZNF22, ZNF226, ZNF227, ZNF232, ZNF266, ZNF276, ZNF282, ZNF337, ZNF410, ZNF430, ZNF432, ZNF442, ZNF443, ZNF473, ZNF518A, ZNF587, ZNF593, ZNF611, ZNF629, ZNF638, ZNF652, ZNF654, ZNF665, ZNF672, ZNF675, ZNF692, ZNF696, ZNF76, ZNF787, ZNF79, ZNF816, ZSCAN31, ZW10, ZZZ3

Column: mmc7.xlsx-Genes_in_HSP_cluster_-_Fig_5C-Table_S6_Heatmap_data_and_GO_term_enrichments_related_to_Figure_5
Caption: similar to each other than they are to the effects of monorden (Figure 5A; **Table S6**)  Table S6. Heatmap Data and GO Term Enrichments, Related to Figure 5
Genes (35): ADCY7, AHSA1, BAG2, CHORDC1, CRELD2, DERL2, DNAJA1, DNAJB6, DNAJC3, ENTPD7, HSP90B1, HSPA4L, HSPA6, HSPB1, HSPH1, HYOU1, LMAN2L, MANF, MBNL2, MRPL18, NAP1L2, NR4A2, NR4A3, P4HA2, PDIA4, PPID, PWWP3A, SDF2L1, SEL1L, SERPINH1, STIP1, TMEM50B, VLDLR, ZNF165, ZNF227

Column: mmc7.xlsx-Genes_in_HSP_cluster_-_Fig_5C-Unnamed_1
Caption: similar to each other than they are to the effects of monorden (Figure 5A; **Table S6**)  Table S6. Heatmap Data and GO Term Enrichments, Related to Figure 5
Genes (34): ADCY7, AHSA1, BAG2, CHORDC1, CRELD2, DERL2, DNAJA1, DNAJB6, DNAJC3, ENTPD7, HSP90B1, HSPA4L, HSPA6, HSPB1, HSPH1, HYOU1, LMAN2L, MANF, MBNL2, MRPL18, NAP1L2, NR4A2, NR4A3, P4HA2, PDIA4, PPID, SDF2L1, SEL1L, SERPINH1, STIP1, TMEM50B, VLDLR, ZNF165, ZNF227
